Paper: PMC13729865
Source: Rummagene, which extracts columns of genes from supplementary tables. Genes are given as human symbols even where the study used another organism, and not in the table's order.

Column: RA-OLF-D6RA06710G-s001.pdf-1-Unnamed_0; RA-016-D6RA06710G-s001.pdf-1-Unnamed_0
Genes (6): C3, C4A, SUPT20H, C2, C5, BBS9

Column: RA-OLF-D6RA06710G-s001.pdf-8-Compound; RA-016-D6RA06710G-s001.pdf-8-Compound
Genes (8): C7, C4A, C5, C6, C3, C9, C12orf57, C2
